Paper: PMC11615173
Gene lists read by software from the paper's tables and supplementary files (Rummagene). Names were converted to human gene symbols, whatever the organism studied; row order is not kept.

Column: 18_2024_5520_MOESM1_ESM.pdf-0-gene
Genes (45): ABCG1, ACE2, ACTB, AIF1L, B2M, CALR, CANX, CD274, CMPK2, CRAT, DDX60, ERAP1, FBXO27, FGFR4, GAPDH, HLA-B, IFI6, IFIT1, IFIT2, IFIT3, IRF1, IRF2, IRF9, JAK1, JAK2, OAS1, OAS2, OASL, PHGDH, PREX1, PSMB10, PSMB8, PSMB9, PXMP4, SCD, SREBF1, STAT1, STAT2, STAT3, STAT6, STING1, TAP1, TAP2, TAPBP, TYK2

Column: 18_2024_5520_MOESM1_ESM.pdf-2-Unnamed_0
Genes (7): ABCB6, AKR1C3, FOXG1, MATN1, PRB3, SCD, SMOC1

Column: 18_2024_5520_MOESM1_ESM.pdf-5-Unnamed_0
Genes (24): B2M, CALR, CANX, CD274, ERAP1, ERAP2, HLA-A, HLA-B, HLA-C, HLA-E, HLA-G, IFNG, IFNGR1, IFNGR2, IRF1, JAK1, JAK2, PSMB10, PSMB8, PSMB9, STAT1, TAP1, TAP2, TAPBP

Column: 18_2024_5520_MOESM1_ESM.pdf-6-Unnamed_0
Genes (17): CCL2, CCL3, CCL4, CSF2, CXCL8, IFNG, IL10, IL12A, IL13, IL17A, IL1B, IL2, IL4, IL5, IL6, IL9, TNF

Column: 18_2024_5520_MOESM1_ESM.pdf-7-Unnamed_0
Genes (16): CCL2, CCL3, CCL4, CSF2, IFNG, IL10, IL12A, IL13, IL17A, IL1B, IL2, IL4, IL5, IL6, IL9, TNF
